Paper: PMC9582524
Source: Rummagene, which extracts columns of genes from supplementary tables. Genes are given as human symbols even where the study used another organism, and not in the table's order.

Column: fimmu-13-1027154.nxml--Gene
Caption: cell, CD4+ T cell, Tfh, M1 and M2 macrophages, dendritic cells, and neutrophils ( **Table 4**)  Correlation analysis between FNDC3B expression and gene markers of immune cells in Gene Expression Profiling Interactive Analysis 2 (GEPIA2)CD2CD74CD27SPAG4PDK1MAST1MANEACD3ECD3DCD4BCL6CD84IL6RIL21CD80IRF5IL6CD64CD163CD206VSIG4MS4A4AHLA-DPB1HLA-DQB1HLA-DRAHLA-DPA1CD8ACD141NRP1CCR1CD11BCCR7SLC1A5CXCR2
Genes (10): FN1, VCAM1, CXCL10, TLR1, TLR6, TLR7, TLR2, CCR1, PTPRC, CCL5

Column: fimmu-13-1027154.nxml--Gene_markers
Genes (34): CXCR2, CD8A, CD27, BCL6, ITGAM, CD3E, CD74, CD3D, CCR1, MS4A4A, MRC1, MANEA, SLC1A5, CD163, IL6, HLA-DQB1, IL6R, PDK1, CD80, HLA-DPA1, MAST1, VSIG4, CD4, HLA-DRA, FCGR1A, IL21, CD2, NRP1, THBD, CCR7, SPAG4, HLA-DPB1, CD84, IRF5
